Source: Rummagene, which extracts columns of genes from supplementary tables. Genes are given as human symbols even where the study used another organism, and not in the table's order.

Genes (14): BTG1, CEND1, COPZ1, DPCD, ENAH, KPNA6, MIB1, RAB15, RORA, SLC6A4, SOCS7, TAB3, TERT, TSHZ3
Column: pone.0135265.s001.xlsx-Sheet1-gene
Caption: potential direct targets of miR-512-5p by Targetscan Release 6.2., PicTar5 and miRanda 3.0 programs (**S1 Table**)  The list of the predicted target genes of miR-512-5P from the Targetscan (Release 6.2), PicTar5 and miRanda 3.0 programs.(XLSX)  Click here for additional data file

Paper: PMC4530866
